Paper: PMC11961713
Gene lists read by software from the paper's tables and supplementary files (Rummagene). Names were converted to human gene symbols, whatever the organism studied; row order is not kept.

Column: 41467_2025_58453_MOESM1_ESM.pdf-2-ABCC9
Genes (6): ACTA1, ACTC1, ACTN2, ALPK3, BAG3, CACNA1C

Column: 41467_2025_58453_MOESM1_ESM.pdf-2-CALR3
Genes (8): CASQ2, CAV3, COX15, CRYAB, CSRP3, DES, DSP, FHL1

Column: 41467_2025_58453_MOESM1_ESM.pdf-2-FLNC
Genes (8): FXN, GAA, GLA, JPH2, KCNQ1, KLF10, LAMP2, LDB3

Column: 41467_2025_58453_MOESM1_ESM.pdf-2-LZTR1
Genes (7): MYH6, MYH7, MYL2, MYL3, MYLK2, MYO6, MYOM1

Column: 41467_2025_58453_MOESM1_ESM.pdf-2-MYOZ2
Genes (8): MYPN, NEXN, OBSCN, PALM2AKAP2, PDLIM3, PLN, PTPN11, RAF1

Column: 41467_2025_58453_MOESM1_ESM.pdf-2-RIT1
Genes (7): RYR2, TCAP, TMPO, TNNC1, TNNI3, TNNT2, TPM1

Column: 41467_2025_58453_MOESM3_ESM.xlsx-Sheet1-P_LP_germline_variants_identified_in_patients_with_HCM
Genes (9): GLA, LAMP2, MYBPC3, MYH7, MYL2, RAF1, TNNI3, TNNT2, TTN

Column: 41467_2025_58453_MOESM4_ESM.xlsx-Sheet1-VUS_identified_in_patients_with_HCM
Genes (6): MYBPC3, MYH6, MYH7, MYL2, TNNT2, TPM1
